Source: Rummagene, which extracts columns of genes from supplementary tables. Genes are given as human symbols even where the study used another organism, and not in the table's order.

Genes (690): CCR4, MYO5A, NF2, F12, RCE1, ERCC5, MITF, SRGAP3, PTPN11, SKI, CARD11, PPP2R1A, GOPC, LZTR1, SYK, FLCN, PIM1, CD274, CRNKL1, MAP2K2, BCR, HOXA11, KTN1, IL6ST, PRKAR1A, TET1, PRPF40B, CSF1R, MUTYH, SOX2, TAF15, PPARG, IL7R, PIK3R1, MAML2, FEN1, PIK3CB, CTNND1, SUFU, FAM47C, POU2AF1, ITGAV, MAP2K1, BIRC6, KDR, TRRAP, PTPN1, BCL2L1, CXCR4, MB, NCKIPSD, CDK4, NDRG1, HR, NSD1, MYCL, FHIT, EP300, PAX3, NTRK3, PPM1D, HSP90AB1, RECQL, CNOT3, POLQ, AMER1, FANCD2, IST1, TCF12, LHFPL6, LRP1B, CBFA2T3, PALB2, EBF1, MLLT10, DDR2, SP6, MSI2, AFF4, DGCR8, SS18L1, USP6, EXT1, IRF4, F5, MSH2, NFE2L2, CD79A, ECT2, FUS, CSF3R, TGFBR2, CRTC3, ETV4, LRP1, LMO1, PTPRB, CUL3, KAT6A, LIF, AK2, CDKN1B, DAXX, ESR1, SPECC1, CHD4, PC, CSF1, PRDM16, KLF4, FANCG, CCNC, MUC1, CSMD3, PTCH1, CD209, NOTCH2, NFKB2, ELK4, CUX1, EML4, TRIM24, SFPQ, DNM2, CD79B, CDH11, CREBBP, ASXL2, A1CF, FOXR1, KDM5A, HNF1A, YOD1, RARA, SH2B3, NFATC2, CDH10, CREB3L1, NBN, TBP, ZNF384, BRD3, PWWP2A, FLI1, HOXD13, GRM3, ATIC, POLD1, CNTNAP2, MET, HIP1, ERBB3, FES, ARHGEF12, PDE4D, MYCN, AKT3, HMGA1, IRS4, ZNF3, TSC1, BARD1, NAB2, CTNND2, LAT, MYH1, SEPTIN6, COL3A1, MECOM, EGF, ARHGAP5, FGFR4, FLT3, BCL6, PSD, ZNF429, ROBO2, SND1, OTC, SMAD3, NUTM2B, ARID1A, RABEP1, CS, BCL11A, GATA3, TET2, FAS, CHST11, F7, BCL11B, GPHN, AK3, JUN, TG, FCRL4, FGFR3, MUC4, SRC, CCR7, CLP1, PTEN, NCOR1, FBLN2, MLH1, CEP43, TCF3, TBL1X, KNL1, KIF5B, GRIN2A, RNF213, PRDM1, FAM135B, MYH9, STK11, MDM4, RSF1, CEP89, CA4, SMARCE1, KNSTRN, ZBTB1, FAT4, TRIM3, TAF1, ERC1, COL1A1, F2, CHD7, MEN1, FNBP1, TH, ZBTB16, C6, QKI, DCAF12L2, ABL1, GAS7, ATR, KLK2, DDX10, TLX1, TMEM127, HOXA1, BCL9L, BCL2, IL21R, BRD4, PDGFRB, SDC4, SALL4, AKAP9, MRTFA, CD28, AKT1, USP8, C7, KL, DDX5, BIRC3, WNK2, TMPRSS2, SET, MED12, FBL, TSC2, MLLT3, SI, CTNNB1, DCC, PRDM2, PAX7, THRAP3, MAP2, LRIG3, EGFR, PICALM, RECQL4, ETV6, STAG2, CTNNA2, RALGDS, NUP214, PAX8, RUNX1T1, ACVR2A, PMS2, HNRNPA2B1, RPN1, SETBP1, RB1, COA1, XPO1, UBR5, NUP98, MYOD1, TLX3, BCL7A, SEPTIN5, CLIP1, PRKCB, VAV1, SPEN, ZNF479, BRAF, ECT2L, EWSR1, SLC45A3, GNAQ, TEC, CIC, SDHA, CDK6, GMPS, ERBB4, SH3GL1, FGFR2, TBX3, EED, OLIG2, RANBP2, ITK, ARID2, IDH2, RUNX1, ARHGEF1, TRIM2, MED1, TAL1, SMAD4, LMNA, CNTRL, ACSL6, ELF3, POT1, GNAS, EZR, NPM1, ELF4, JAK2, CD74, PLAG1, PML, CIITA, OXR1, SMC1A, MTA1, FAM131B, TRIP11, ELN, ARAF, ATP2B3, TAT, NT5C2, TP63, EPHA7, ZCCHC8, DCAF12, TCEA1, AIP, MAP2K4, PCM1, ETV1, PDGFRA, EPS15, COL2A1, MYB, HOXC11, FGFR1, FLT4, NTRK1, BCL9, STAT3, BLM, FKBP9, CCDC6, NONO, CCNE1, KEAP1, DDIT3, BRIP1, IDH1, WWTR1, RHO, ZNF19, CANT1, DDX1, CR1, CDH1, RGPD3, F3, KMT2D, NSD2, RBM15, KIT, FAT1, MAP3K1, LSM14A, MAFB, HIC2, NKX2-1, MUC16, RAD51, TCF7, NF1, KCNJ5, CCNB1IP1, NRG1, PBX1, NFKBIE, WT1, UBP1, TSHR, XPC, NUTM1, PTPN13, HSP90AA1, ATP1A1, MYC, ZFHX3, RLF, EZH2, TNN, GATA1, MSH6, POU5F1, PF4, FOXO3, FBXW7, WDCP, CDK12, CP, LMO2, CDKN2C, LARP4, ZNF331, SMARCA4, POLG, SFRP4, SSX1, FLNA, DICER1, ZNRF3, STAT6, PTK6, GC, ASPSCR1, MTOR, NCOA4, BMPR1A, BRCA1, IL2, EPHA3, RIN2, FBXO11, IKBKB, CAMTA1, GK, FAT3, AXIN1, FANCE, DROSHA, APOBEC3B, CBLB, ZEB1, CNBD1, PBRM1, FUBP1, RNF2, ZNF521, EIF3E, SS18, CER1, TBL1XR1, CDH17, BUB1, ID1, RAP1GDS1, BCORL1, CARS1, ROS1, BMP5, ARHGAP26, TP53, TK1, LCK, BCLAF1, MGA, SF1, JAK1, SP1, PAX5, BUB1B, PDE4DIP, HIF1A, ETV5, NCOA1, HOXA13, TRIM27, MN1, CHCHD7, PABPC1, FCGR2B, FOXL2, CYP2C8, PER1, NOTCH1, BRCA2, BCL10, MLLT6, MLLT1, KIAA1549, CCND3, TCF7L2, GPC3, FIBP, TCP1, CHD2, SIRPA, EXT2, LEF1, NCOA2, LPP, FOXO1, CLTCL1, SETD2, SEPTIN9, DCTN1, WAS, THRA, C3, ZRSR2, VTI1A, TBXT, NIN, CREB1, MPL, STRN, SGK1, WRN, TENT5C, ACVR1, FANCA, FOXA1, PDCD1, TNK1, TPR, PTPRK, AR, PRPF4, HEY1, EPAS1, CDC73, PIK3CA, MALT1, NFIB, APC, ANK1, BAP1, RAF1, NTHL1, PTPRC, SRSF3, SF3B1, TERT, MSN, BCL3, APOB, RNF43, CCND2, SHTN1, ZMYM3, CDKN2A, ABL2, GLI1, CBFB, CACNA1D, PHOX2B, STIL, ATRX, RBM10, HLA-A, KDM5C, NCOR2, ERCC3, TFEB, PPFIBP1, TRAF7, IKZF1, RGS7, RAD21, GOLGA5, NBEA, ERCC4, DNMT3A, ALDH2, CREB3L2, KAT7, AFDN, RCC2, CRTC1, MMUT, ARNT, PTPRT, NUMA1, TFE3, ELL, CALR, GATA2, DNAJB1, AFF1, DDB2, NSD3, EBP, NR4A3, CBL, ARC, TPM3, SMARCB1, BTK, MYD88, AXIN2, PLCG1, WWP2, AFF3, RD3, FST, LCP1, COX6C, STAT5B, FAH, SMO, P2RY8, TNFAIP3, TRIM33, CHST1, PRF1, MYH11, SP8, AKT2, CHEK2, ALK, H3C2, TFRC, TOP1, CRLF2, PREX2, CCND1, PARG, KAT6B, CASP8, KDM6A, TF, ERCC2, ATM, KMT2A, FOXO4, JAK3, HLF, ACKR3, ARID1B, SLC34A2, DDX3X, GNA11, LIFR, STAG1, POLE, SMAD2, FOXP1, KMT2C, ERBB2, ACSL3, MAP3K13, ASXL1, CLTC, CD7, RET, TNC, ALB, RP1, BCOR, BCL2L12, C5, RAD51B, NUTM2A, LARP4B, FIP1L1, CTCF, AMT
Column: 41525_2021_229_MOESM2_ESM.xlsx-Supplementary_Data_1h-Unnamed_18
Caption: Table **1**  Supplementary Data 1

Genes (814): RLF, HOXD1, TCL1A, ZCCHC8, ATF1, PTEN, RUNX1, THRA, GLI1, NFATC2, CD28, VTI1A, TBP, CNTRL, NOTCH2, FBLN2, STAT3, ETV5, LYL1, HNRNPA2B1, CTNND2, KAT6A, TAF15, TCF3, OLIG2, NCOA1, KMT2A, CREBBP, GMPS, PIK3CB, TNN, PDCD1, ETV1, NFIB, MLF1, CBLB, KL, HMGA2, CLIP1, BMP5, PIK3CA, IL7R, CDK4, CRLF2, PAX7, CACNA1D, TCF7, FLI1, CDH10, BIRC3, NUTM2A, TNFAIP3, SSX1, WAS, APC, AKAP9, SSX2, MAP2K4, HOXA11, MAF, LCP1, IDH1, RSF1, IL6ST, CCNE1, HMGN2, F5, SP8, SPEN, KDM5A, MDM4, CD79A, ID1, WRN, CUX1, NKX2-1, EPHA7, ARHGEF1, SP6, NCOR1, NTHL1, IDH2, MAP2K2, CD7, ERBB3, UBR5, MLLT3, PTPRK, SMAD4, PDC, CCND1, TFEB, RPL10, MTA1, CDKN2A, FLT3, WNK2, HOXD11, CR1, CCR7, NUTM2B, PTPRB, CIITA, SMO, PPFIBP1, ERBB2, IL2, GATA3, CREB1, FANCF, LSM1, ROS1, EBF1, EXT1, BCR, CA4, MUC1, EIF4A2, FOXP1, STAT5B, PAX3, CREB3L2, FUS, DCAF12, LCK, CA1, USP8, EPS15, KCNJ5, ERC1, SDHAF2, HOXD13, CDC73, PPP6C, ATRX, NACA, TRIM2, WWP2, ECT2L, TNK1, B2M, EED, SLC34A2, ATP1A1, RET, EIF3E, BCL2L1, NCOA2, MMUT, BCL7A, POLQ, CRTC3, PCBP1, ATP2B3, IL21R, ATM, EP300, MYC, MYH11, MRTFA, CDC7, CS, EBP, HOXA1, PBX1, KIT, PRF1, RNF213, EML4, RNF2, BCL11B, CNBD1, CSF1R, PTCH1, PARG, MUC16, FAH, WDCP, LAT, PALB2, CLTCL1, ZNF3, AK2, COA4, BCL3, PDGFB, FAM135B, TAT, CARD11, BCL9, MSH2, HMGA1, NFE2, TMEM127, CCDC6, PAX5, CER1, THRAP3, SPECC1, RHOH, RCC2, DROSHA, KNL1, CDH17, FGFR2, CCND3, MGA, AFF4, RGS7, FLT4, FANCC, CDK6, ACSL6, CNTNAP2, SND1, KDR, SI, JAZF1, BAP1, MNX1, XPO1, CHCHD7, SKI, AFDN, EPHA3, YOD1, DDX6, SMAD2, LMO2, RD3, SET, BMPR1A, FST, ECT2, BCORL1, CDK12, POT1, CD74, MYH9, MLLT10, TFRC, FGFR3, ACVR2A, TPR, TG, BLM, EN1, SDHA, LEF1, SMAD3, NBN, PRDM2, CTCF, ARC, RSPO2, ARID1B, MTCP1, PTPN6, PHF6, KRAS, STIL, TCF12, NCOR2, FAT3, MEN1, SRGAP3, KIAA1549, DDR2, NUTM1, TGFBR2, RAD51, CHIC2, ALB, IRS4, ELF4, ALK, DCT, ARHGEF12, DRG1, HLA-A, MYCN, HOOK3, COA1, BCL6, NF2, PDE4DIP, APOB, PRRX1, CREB3L1, NIN, WIF1, RBM15, NR4A3, ETV4, SLC45A3, TRIM33, TRIM24, HOXA13, FLNA, SMARCE1, CASP8, PAX8, TNFRSF14, KAT7, TCP1, STK11, CEP43, TFG, EZR, DDIT3, NOTCH1, COL3A1, TET2, EIF1, DCD, MAP3K13, NUP98, ANK1, SDHB, CYP2C8, MECOM, PLAG1, CLP1, REL, KIF5B, SDHC, HOXC11, MYB, RPN1, SS18, STAG2, P2RY8, FH, RB1, PML, CSMD3, FEN1, FGFR4, CHD4, KDSR, SMARCD1, GRIN2A, C5, HERPUD1, ARAF, IST1, FHIT, MITF, TRIM27, LRP1B, RAD21, IK, CREB3, GPHN, MLLT1, ITK, ACSL3, LZTR1, RSPO3, DEK, BCL2, LASP1, NFKB2, NFE2L2, CCND2, MSI2, CALR, TBX3, S100A7, TNFRSF17, ABL2, ZNRF3, CHST1, SS18L1, DNMT3A, HSP90AB1, AFF3, MAFB, WT1, GATA2, ZNF479, APOBEC3B, RPL5, MTOR, RUNX1T1, ETV6, AXIN1, NFKBIE, KDM5C, CAMTA1, NCOA4, PLCG1, MUTYH, TAL2, DNAJB1, WWTR1, ABL1, ACKR3, ATR, DICER1, TSHR, ELK4, PMS2, RAD51B, PTPN11, CDKN1A, BUB1B, MYOD1, NBEA, RAP1GDS1, PAFAH1B2, ERCC4, C3, EXT2, SOX2, ITGAV, PTPN13, SHTN1, ERCC3, MYD88, SDC4, JAK3, HRAS, RNF43, MAX, ZNF19, ZNF331, TP53, CSF1, MPL, CRTC1, GRM3, HSP90AA1, TPM3, POLD1, HIC2, FANCD2, BRAF, FAM131B, BTG1, FANCE, PDGFRB, MT2A, ZMYM3, BRD3, XPC, ARHGAP26, PTPN1, ZNF521, PRPF4, FOXO1, EZH2, IRF4, ATIC, LSM14A, CHD7, HIF1A, MAL, KDM6A, LMNA, CEBPA, ARID1A, LHFPL6, PTPRC, BCL2L12, LRP1, TNF, JAK1, LMO1, SIRPA, TRIM3, POU2AF1, SGK1, F7, CTNNA2, MET, NT5C2, NONO, TAL1, PBRM1, H3C2, BRD4, HIP1, KLF4, RECQL4, FANCG, OTC, TRRAP, CARS1, NPM1, GC, CANT1, FBXO11, SRSF3, GPC3, COX6C, FSTL3, RBM10, PSD, FBL, CDK1, YWHAE, MSN, BRIP1, PRDM1, FNBP1, FAT4, NT5C, CD2, PDGFRA, PPM1D, CTNNB1, CHD2, PRCC, SDHD, ARHGAP5, CDH1, PPP2R1A, COL1A1, MED12, ARNT, AMER1, AKT2, RHO, FOXR1, EIF1AX, AK3, TLX3, PHOX2B, ZFHX3, GAS7, GATA1, PRKCB, PCM1, SUZ12, CCNB1, IKZF1, FGFR1, PSIP1, GNAQ, ERBB4, CYSLTR2, TLX1, NAB2, ERG, PTK6, F12, CEP89, CBLC, RGPD3, DAXX, DCC, RCE1, PRKAR1A, USP6, HOXC13, SYK, RDM1, DDB2, FCRL4, AK1, MAP2, CDH11, BCL11A, AIP, AFF1, ACVR1, CCNC, TAF1, PRPF40B, BRCA1, FLCN, DUX4, BUB1, MAPK1, CBFB, CIC, TSC1, SF3B1, H3-3A, BIRC6, MALT1, MAML2, TNC, CCNB1IP1, PER1, ERCC5, FES, DDX3X, RNF4, CD79B, OMD, BCLAF1, MAP2K1, RARA, AKT3, DCTN1, TRIP11, IKBKB, CBL, CDX2, DDX1, RAF1, CUL3, PWWP2A, EGF, RECQL, HLF, BARD1, BCL9L, RAC1, KLK2, IL7, HR, STRN, MED1, ELL, DGCR8, MB21D2, MYO5A, GK, FOXO4, SFPQ, ZBTB16, TBXT, PDCD1LG2, PDE4D, ZNF2, ALDH2, CD27, UTY, FOXA1, SETBP1, JAK2, F3, NRG1, NRAS, VHL, PTPRT, CTNND1, FOXO3, PRDM16, EGFR, LPP, ELF3, MUC4, HEY1, RABEP1, C6, TCEA1, MAP3K1, CNBP, PC, ZNF384, GNAS, LIF, F2, AKT1, GOLGA5, TFE3, KTN1, KMT2C, FAT1, TENT5C, BCL10, SMARCB1, TFPT, BRCA2, CDC6, RPL22, CA2, CNOT3, STAT6, PIK3R1, AR, CBFA2T3, CD209, KNSTRN, PF4, H3-3B, SH3GL1, CLTC, PABPC1, TPM4, ZNF429, SH2B3, ASXL1, ELN, SALL4, RMI2, RP1, GOPC, DDX5, A1CF, MDM2, TET1, NDRG1, MSH6, LARP4, SMC1A, ABI1, GNA11, TBL1X, NCKIPSD, ERCC2, FCGR2B, KMT2D, RAN, TOP1, TK1, ESR1, LIFR, KLF6, MLLT6, CP, FKBP9, PRKACA, MYCL, VAV1, PMS1, RALGDS, SBDS, SFRP4, POLE, SMARCA4, EWSR1, PREX2, COL2A1, PPARG, JUN, ASXL2, CDKN2C, SUFU, AMT, KAT6B, MN1, TRAF7, NF1, PICALM, PIM1, CSF3R, EPAS1, ZRSR2, ARID2, POLG, KEAP1, SF1, SETD2, TH, OXR1, CYLD, QKI, TERT, MLH1, TBL1XR1, TP63, ID2, TSC2, CHEK2, NSD1, MYH1, NTRK1, XPA, DCAF12L2, ZEB1, RIN2, NSD3, NSD2, TMPRSS2, SPOP, LRIG3, FAS, ZBTB1, SRC, BTK, POU5F1, CXCR4, FAM47C, HNF1A, CRNKL1, FEV, FIP1L1, STAG1, TF, C7, ISX, IL21, NTRK3, DNM2, LARP4B, UBP1, HOXA9, CCR4, TCF7L2, CHST11, CDKN1B, ETNK1, CD274, FUBP1, RANBP2, FIBP, BCOR, ROBO2, TEC, FBXW7, SP1, ASPSCR1, DDX10, RHOA, NUP214, FANCA, NUMA1, IL6, AXIN2
Column: 41525_2021_229_MOESM2_ESM.xlsx-Supplementary_Data_1i-Unnamed_3
Caption: Table **1**  Supplementary Data 1

Genes (773): EPS15, CYP2C8, SET, NBEA, LZTR1, SDHC, ZEB1, ZNF3, JAK2, CREB3L2, S100A7, NRAS, SMAD4, TFPT, GRM3, BCL2, MYOD1, CR1, STAT5B, PC, LEF1, HIF1A, IKBKB, SRGAP3, NCOA2, POU5F1, MB21D2, KLF6, CDKN1A, MALT1, SFRP4, RARA, GNAS, ID1, RMI2, STIL, CCNE1, OXR1, PTCH1, GMPS, BMPR1A, C6, ALDH2, CD7, TRRAP, PTPN11, FLT3, CRNKL1, PDCD1, RANBP2, TPR, MSH2, SH3GL1, FOXO3, CBL, FAT1, BCL7A, CUX1, ERCC3, F12, PSIP1, POLQ, SMARCA4, PPARG, TEC, DDR2, TCF12, NUTM2A, DICER1, EZR, TNK1, MAP3K1, ITK, NTRK3, TERT, SRC, CHD7, ABL1, FEN1, FUS, NIN, ELF3, PHOX2B, MLLT10, SALL4, MED1, KRAS, LYL1, EPHA3, AFDN, ERBB2, DDIT3, PAFAH1B2, BCL9, LCP1, TBL1X, CDK12, CREB3, PF4, C3, PIK3CA, PPM1D, HNRNPA2B1, FBLN2, TNN, ACSL6, JUN, HOOK3, ZNF384, ELN, CREB3L1, FLCN, MYCL, PBX1, WWTR1, PRDM16, AFF4, ZNF2, CNTNAP2, TCF3, CDK4, CHD2, RGPD3, PDE4D, PTK6, FANCE, FOXL2, LARP4, PRKAR1A, FGFR1, CA2, ZRSR2, CDX2, IK, MLF1, CBLB, LASP1, CCND2, ROBO2, FOXO4, TCEA1, DCT, NFKB2, NFE2L2, DNMT3A, BCR, SI, BUB1B, RET, CXCR4, BRAF, ETNK1, FKBP9, ARID1A, HMGN2, ELF4, TAT, SUZ12, IRF4, TFE3, TBL1XR1, MSH6, RNF213, MTA1, LRIG3, LAT, FSTL3, CBFB, SSX1, BRCA1, KDM5A, H3C2, ATIC, KNSTRN, ERG, TRIM33, EIF4A2, NR4A3, HOXD13, CALR, NFATC2, F7, NFE2, TRIM24, CCND3, MLLT1, ZNF479, TET1, KDR, KAT6A, PLCG1, ERCC5, C2, HERPUD1, ARHGAP5, BARD1, KDM5C, SP8, KIT, ASPSCR1, CEP89, MAF, CCNB1, SRSF2, LHFPL6, RPL5, MTOR, FLNA, MEN1, SYK, MYB, NPM1, IDH2, CNBP, KAT6B, DDB2, TNC, MRTFA, F3, NSD2, MUC1, PAX3, BCL11A, DDX3X, ERBB3, ETV6, SPECC1, PTPRC, ARID1B, CTCF, MECOM, TSHR, BCL9L, BCL3, LSM1, VHL, WWP2, FANCD2, ARHGEF1, HNF1A, CD209, FH, NACA, FIP1L1, CD74, CTNNB1, PLAG1, FAH, CLP1, MYO5A, AMER1, MYH9, PTPRK, KMT2D, FIBP, TAL2, SLC45A3, CBFA2T3, NT5C2, IDH1, TRIP11, CYSLTR2, STAG2, F5, MGA, AFF1, TBP, NT5C, LSM14A, UBP1, HEY1, PDGFB, TCL1A, WAS, PIM1, RAC1, MDM2, AK2, TGFBR2, FAM47C, CCDC6, BAP1, TH, PABPC1, GC, COL3A1, CHIC2, TP63, PRPF40B, SDHB, SMARCD1, LARP4B, HR, DCAF12, GPC3, APOB, NUTM1, TFG, PPFIBP1, TPM4, MMUT, KL, CCND1, ARHGEF12, RPL10, MAP3K13, RECQL4, YOD1, FAM131B, APOBEC3B, NCOR2, GATA1, ERC1, HOXA1, FOXO1, HSP90AA1, CYLD, AKT2, CANT1, CP, ZNF429, CRTC1, KTN1, ATM, FHIT, NBN, RPL22, MAP2, BRCA2, ACVR1, MSN, AKT1, AK1, TMPRSS2, RSPO2, CDH17, ELK4, MAX, ITGAV, ARAF, BMP5, PAX7, KIAA1549, NTRK1, TG, IKZF1, H3-3B, SETBP1, CCR4, ARNT, KDM6A, TNFRSF17, PIK3R1, MLH1, WDCP, ACVR2A, DDX5, SEPTIN6, LIFR, A1CF, RHOH, PRCC, MN1, MSI2, SKI, SMARCE1, BUB1, SHTN1, CCNB1IP1, TP53, COA1, NOTCH2, BCL6, HOXA9, ASXL1, FBXW7, PRKCB, TRIM27, AXIN1, NFIB, NAB2, ETV1, EP300, CARS1, FAM135B, HOXA13, KLK2, TRIM3, RBM10, PPP2R1A, FCRL4, ECT2L, DCTN1, BIRC3, RP1, FANCA, ECT2, ERCC2, KCNJ5, PDC, SSX2, TAL1, RAD51B, PTPRB, BRD4, P2RY8, COA4, PRRX1, HOXC13, CDKN2A, CDKN2C, HIP1, AKT3, TNFAIP3, SMAD2, POU2AF1, LMNA, H3-3A, PRDM1, ANK1, CRTC3, NUP214, DAXX, NFKBIE, CSF3, JAK1, REL, HLA-A, MITF, RNF4, STAT3, NRG1, FLT4, WNK2, MUTYH, POLE, RPN1, CIC, DGCR8, RIN2, DCAF12L2, ERBB4, CSF1, ABI1, CDH11, CTNND2, QKI, LCK, FOXA1, DNAJB1, PMS1, EXT2, ZBTB1, TNFRSF14, RALGDS, BLM, TBXT, NCOA4, DNM2, ISX, CEP43, MAP2K4, CHST11, SS18L1, KAT7, POT1, CUL3, MAML2, CACNA1D, ROS1, BCL10, MPL, NONO, LRP1, SF3B1, STAT6, SEPTIN9, HOXD1, HIC2, PAX5, GOLGA5, SIRPA, BCORL1, IL21R, SLC34A2, SEPTIN5, ETV4, GATA2, TK1, ATRX, FANCG, GPHN, CLTC, LMO2, MUC16, OMD, CDC6, BRD3, TCF7L2, ERCC4, EPAS1, KEAP1, RCC2, CBLC, FOXP1, PML, PCM1, NCKIPSD, CCNC, FCGR2B, PWWP2A, OLIG2, KLF4, BRIP1, RHOA, CD27, PRF1, BCLAF1, ZBTB16, FGFR3, GAS7, FUBP1, BTK, NCOA1, TAF1, EN1, MET, CHD4, PBRM1, CARD11, CDK1, ATP2B3, RCE1, KMT2A, MYCN, AXIN2, PTPRT, NKX2-1, THRAP3, SDC4, EBP, ATP1A1, SMC1A, TOP1, CHCHD7, PRDM2, SF1, CLTCL1, PICALM, GNA11, SFPQ, HOXC11, CDC7, IL6ST, HSP90AB1, JAZF1, CD2, GNAQ, XPC, C5, MYD88, H4C9, TLX3, ARID2, CRLF2, DCC, GK, GRIN2A, EZH2, CNOT3, EBF1, RECQL, BCL11B, PMS2, PDCD1LG2, VAV1, F2, PSD, RB1, CS, SPEN, ELL, CHEK2, CTNNA2, TPM3, ZMYM3, CREBBP, AMT, PCBP1, POLD1, CER1, GOPC, ALB, TENT5C, MAP2K2, ACKR3, FBXO11, IL6, NTHL1, AFF3, SP1, BCOR, RNF43, ARC, ZFHX3, HLF, ARHGAP26, FBL, MAPK1, TMEM127, UTY, RSPO3, MYH1, TLX1, BCL2L12, IST1, SH2B3, SPOP, IRS4, AR, NF1, MED12, EWSR1, FGFR2, ZCCHC8, SMAD3, STAG1, ZNF331, PARG, ZNF521, IL7R, RBM15, COL1A1, TBX3, CA1, PTEN, TFEB, PDGFRA, CNTRL, CTNND1, MUC4, KNL1, EGF, NSD3, FGFR4, CDKN1B, CD28, NSD1, CDH10, DEK, KDSR, UBR5, DDX1, SP6, PREX2, PTPN1, FNBP1, VTI1A, GATA3, PTPN13, ASXL2, CSF3R, KMT2C, CAMTA1, CIITA, NUMA1, RGS7, SMO, USP6, JAK3, THRA, ACSL3, CREB1, MLLT6, ZNRF3, FAT4, ATR, GLI1, EIF3E, TET2, NF2, STK11, XPA, CSMD3, FAT3, HOXD11, SDHA, TSC2, RSF1, IL21, MAFB, TFRC, OTC, RABEP1, NCOR1, ALK, FLI1, RUNX1T1, POLG, TRAF7, C7, SUFU, TCP1, PDE4DIP, MYH11, MYC, WT1, TSC1, ETV5, TCF7, CA4, COL2A1, DRG1, EGFR, APC, DDX10, AKAP9, HOXA11, SGK1, RAF1, TRIM2, XPO1, NOTCH1, MNX1, EML4, CHST1, LPP, NUP98, PIK3CB, WRN, SOX2, FES, MLLT3, USP8, BIRC6, PTPN6, WIF1, ESR1, CDH1, KIF5B, LRP1B, RLF, EPHA7, TAF15, EXT1, TF, FOXR1, MDM4, PALB2, CCR7, RAP1GDS1, PER1, PDGFRB, SMARCB1, ZNF19, CLIP1, STRN, DROSHA, SETD2, PPP6C, NUTM2B, FANCC, FST, CASP8, ABL2, PAX8, SND1, CSF1R, LIF, CD79A, RHO, RNF2, DDX6
Column: 41525_2021_229_MOESM2_ESM.xlsx-Supplementary_Data_1i-Unnamed_6
Caption: Table **1**  Supplementary Data 1

Genes (782): DRG1, KAT7, KAT6B, AR, DDX3X, FIP1L1, CCND1, PRCC, TRIP11, RP1, WRN, NUTM2B, PRDM1, HMGN2, RAP1GDS1, BRD3, TAL1, MLLT1, CHD2, WNK2, TMEM127, STAG2, MDM4, THRA, FOXO4, RAD21, RDM1, PDGFRA, CLTC, PF4, CD79A, CTNNB1, CBFB, SUFU, MYH11, CALR, TAF1, BCL3, CCR7, CDKN1A, AKT1, CCNB1IP1, ZNRF3, CD274, F7, CDX2, XPO1, PTPN6, ERBB4, SDHB, SMARCA4, DCD, TNC, ZNF521, TCL1A, PICALM, MYO5A, SDHAF2, NRG1, FAT3, CA4, TPM3, CNBP, NUMA1, RALGDS, BCL10, PPARG, MITF, CRTC3, ALDH2, PAX7, IKBKB, BMP5, NPM1, FBXO11, LCP1, NT5C, DNM2, CD2, WDCP, DNMT3A, BCL6, FGFR1, B2M, PER1, LMO2, LMNA, MB, DCAF12, UTY, CNTRL, REL, FUBP1, BAP1, F3, DUX4, HLF, KLK2, SETD2, SRC, DDX10, PRKACA, EED, ARNT, CD74, SF1, ARHGAP26, MSI2, FGFR2, LSM1, EML4, ZBTB1, ATF1, TCEA1, PRPF40B, GNA11, PDGFB, RHOA, MAML2, BCLAF1, HLA-A, SMARCB1, JAZF1, NCOA2, ZMYM3, PRKCB, CBLC, PREX2, CD79B, PIK3CB, NSD3, HMGA1, ESR1, GRM3, CUL3, C7, BARD1, SKI, NDRG1, LARP4B, CHCHD7, CBLB, FBLN2, CDC73, MYH1, VHL, TCF3, DEK, NUTM1, KDSR, BIRC3, STAG1, MUC16, NR4A3, COA1, MDM2, FOXP1, EPHA3, ZNF3, CSF1, POU2AF1, NTRK1, PC, GATA1, TNFRSF17, SP6, CRTC1, PRKAR1A, ARHGEF12, F12, EBF1, CXCR4, GAS7, CSF3R, PTEN, KMT2D, MAL, FCRL4, POU5F1, FHIT, FCGR2B, ROS1, BCL2, KLF4, PAX3, ACSL6, MUC4, SGK1, SSX4, KMT2C, GPC3, PRDM16, MLH1, SDHD, TFEB, PMS2, KIT, BCL9L, LSM14A, SPEN, STAT5B, LRIG3, TBL1XR1, CTNNA2, MSH6, NFKB2, CRLF2, ERCC2, PBX1, ALB, TCF12, ERG, SMARCE1, HOXD13, CDH17, CD27, FAT1, SFPQ, KLF6, CLIP1, BCL2L1, NF1, NCOA1, ARID2, RAD51, ZNF479, HOXA1, SHTN1, XPC, TK1, NCOR1, USP8, RNF2, RAN, PHF6, CD209, KDM5A, PHOX2B, MAX, ERBB2, ZNF331, RSPO2, FOXR1, ZBTB16, RSPO3, CDKN2C, LIF, CACNA1D, SBDS, MYB, C5, BIRC6, GATA3, MED1, PARG, STRN, EPAS1, TRAF7, ZNF384, FSTL3, COL3A1, UBP1, SET, ABL2, ARAF, PSIP1, TNFAIP3, CTCF, LHFPL6, SPECC1, CHEK2, ZNF19, JAK1, FGFR4, RECQL4, CBL, TMPRSS2, CREBBP, CDKN1B, CDK6, PALB2, NBEA, FLNA, MAP2, MGA, SDC4, IRF4, TP63, MTCP1, MAP3K1, PRDM2, GOPC, KNSTRN, RGPD3, CAMTA1, AFDN, PRF1, BUB1, NSD2, FANCA, U2AF1, NCOA4, FAH, FANCE, PSD, SPOP, MYD88, FAS, CNBD1, BRCA2, TNN, TET2, TBXT, ECT2L, NFIB, BRCA1, SMARCD1, RECQL, HERPUD1, NTHL1, OXR1, TNFRSF14, TRIM33, USP6, CA1, PDC, RPL10, GPHN, PIK3CA, RCC2, IDH1, BCL2L12, PDGFRB, NIN, KDM6A, CDC6, SMO, TP53, NACA, PPP6C, TLX1, KTN1, FBL, MUTYH, SMC1A, SI, TOP1, SS18, NUP214, CCND2, NUP98, KDR, KNL1, EGFR, F5, KIAA1549, GNAS, KAT6A, SMAD3, MNX1, CRNKL1, EGF, PCM1, AFF1, ELN, ARHGEF1, CEP89, STK11, TSC2, NUTM2A, RIN2, ARID1B, PABPC1, FANCG, CSF3, ELK4, EIF4A2, GC, SDHC, CS, HMGA2, ABI1, ETV4, CER1, PTK6, IL6, MT2A, NF2, MTA1, APC, ATIC, FANCD2, PRPF4, ETV6, SSX1, PTPRK, TRIM3, ACVR2A, CREB3L2, BCL7A, NSD1, ASXL2, SSX2, C2, RHO, F2, DDX6, SLC34A2, NT5C2, EIF1AX, EP300, TRIM24, CANT1, ERCC4, HIF1A, TET1, BCR, C3, TCF7L2, RNF43, ALK, ETV1, BUB1B, EPS15, FIBP, TF, LARP4, MB21D2, PDCD1LG2, FAM135B, TFG, RPL5, KRAS, ETV5, EZH2, LMO1, BCL9, IL2, MSH2, BTG1, MYH9, DDX1, EXT2, NONO, DAXX, TH, TRIM2, RBM10, CDKN2A, PPFIBP1, GRIN2A, OTC, PDE4DIP, VTI1A, PMS1, RUNX1, RUNX1T1, MLLT6, MAP2K4, SEPTIN5, FNBP1, VAV1, MLLT10, ACVR1, RABEP1, IK, MAP2K1, RPL22, SRSF3, SYK, AK2, PAX5, CP, IL21R, HNF1A, COL2A1, ERC1, RLF, NFATC2, COL1A1, KCNJ5, POLD1, MEN1, CHIC2, GATA2, ATRX, FGFR3, RBM15, ITGAV, HIC2, AIP, SMAD2, S100A7, CNOT3, PIM1, WT1, IL6ST, RANBP2, AKAP9, NCKIPSD, PTCH1, RCE1, POLE, SALL4, MECOM, TBX3, CREB1, HOOK3, ELL, CLTCL1, CDH11, FUS, DROSHA, TFRC, GOLGA5, PDE4D, BRIP1, RNF213, ZRSR2, NCOR2, MLF1, TNF, HOXA9, RAD51B, SMAD4, APOBEC3B, SDHA, NBN, MLLT3, EBP, FLT3, DNAJB1, CHST11, EZR, TBP, WWP2, AXIN2, RB1, NFE2L2, NOTCH2, LEF1, CTNND2, RAC1, LIFR, WAS, LCK, SRGAP3, BLM, CREB3L1, FH, DCT, PIK3R1, DCC, HEY1, KIF5B, ERCC5, ELF4, MRTFA, CHD4, TSC1, JAK3, ZEB1, LYL1, IL21, PLCG1, CDH1, HRAS, ANK1, ZFHX3, BCOR, DDB2, ERBB3, PPM1D, DDIT3, FKBP9, LPP, SUZ12, FLT4, BCORL1, SS18L1, PAX8, GMPS, RGS7, KEAP1, TAT, ZNF429, SH2B3, MN1, DCTN1, SFRP4, ASXL1, RET, LRP1B, LASP1, H3-3A, EIF1, FBXW7, WWTR1, ZCCHC8, PBRM1, TEC, KL, MYC, HIP1, ELF3, ARHGAP5, CHD7, CCDC6, SLC45A3, FOXO1, TCP1, DDR2, GK, CDK12, AFF4, CYLD, AMT, KMT2A, NFE2, STAT6, EXT1, PTPN1, TFPT, ERCC3, ZNF2, CDK1, NAB2, GNAQ, MALT1, AK1, IL7R, GLI1, COX6C, AKT2, LAT, IKZF1, CEP43, FAM131B, TERT, CSMD3, C6, YWHAE, NFKBIE, TPM4, MMUT, QKI, CSF1R, POLG, BRD4, ETNK1, CCNB1, SF3B1, TNK1, CIITA, PDCD1, MET, MAP3K13, RPN1, AFF3, TPR, SEPTIN6, CCND3, RSF1, CDH10, MPL, HNRNPA2B1, HR, CARS1, MED12, POLQ, PTPRC, TFE3, NTRK3, RNF4, IST1, PAFAH1B2, ATR, ACSL3, AKT3, EWSR1, ASPSCR1, CUX1, KDM5C, SETBP1, ATP2B3, PTPN11, PLAG1, MYOD1, RAF1, MT3, LZTR1, LRP1, EPHA7, CIC, XPA, RMI2, POT1, FST, SND1, ATM, TCF7, RARA, ARID1A, TRRAP, HSP90AA1, CDC7, DDX5, AK3, IL7, ATP1A1, BCL11B, CA2, PTPRB, NOTCH1, TGFBR2, FOXO3, SP8, CCNC, TBL1X, THRAP3, HSP90AB1, MSN, STAT3, PTPN13, CASP8, TSHR, PML, STIL, DGCR8, APOB, FLI1, PPP2R1A, P2RY8, SH3GL1, BMPR1A, FLCN, CREB3, WIF1, PTPRT, CCNE1, CARD11, DICER1, ABL1, NRAS, CTNND1, SEPTIN9, SIRPA, PWWP2A, RD3, BRAF, UBR5, PRRX1, FAT4, CNTNAP2, FANCC, CD28, MAPK1, ROBO2, A1CF, TENT5C, TG, CBFA2T3, BTK, ISX, ECT2, CDK4, CD7, IDH2, CR1, BCL11A, EIF3E, TRIM27, SP1, ITK, AXIN1, FES, MAP2K2, JAK2, TAF15, CYP2C8, MTOR, ID2
Column: 41525_2021_229_MOESM2_ESM.xlsx-Supplementary_Data_1i-Unnamed_9
Caption: Table **1**  Supplementary Data 1

Genes (681): CD27, LZTR1, CACNA1D, CRTC1, SETD2, TPM3, RNF43, LRP1B, HOXD13, FLI1, SDHB, KAT7, TAT, JAZF1, RHOH, CD2, SFPQ, TNFAIP3, RDM1, PRPF4, FAT3, CYSLTR2, HOXA1, FANCA, MAP2, JUN, NFKB2, ASXL2, CBFB, NUTM2A, SDHAF2, CHD7, OLIG2, PRDM2, GATA2, MAFB, FAM135B, DDB2, NR4A3, F3, EIF1AX, HOXA9, CSF3, CHD4, CSF1, PSD, RCE1, LEF1, SPEN, LARP4B, PTPN1, MAL, ALDH2, ERCC4, RIN2, PTPRT, CYP2C8, MUC1, TLX3, RNF213, PAX8, PSIP1, ATR, DCC, SDHC, CHIC2, RGPD3, MYB, FEN1, EN1, PHF6, ZNF521, TENT5C, BCL9L, FAH, KMT2D, ETV1, PLCG1, BCL3, ALK, EP300, ABI1, PAX5, THRA, IL7, CCNB1, CDC6, ARHGEF12, CREB1, FBLN2, ZNF3, IL6ST, FANCC, SUZ12, RMI2, DDX3X, TLX1, HOXC13, C3, PABPC1, ZNF331, STRN, RUNX1T1, PCM1, TNC, MN1, SS18L1, EPHA7, ACSL3, BCOR, ERBB3, MAP2K4, BRD4, IL7R, CDH17, TF, IL6, NSD3, EBP, NF1, PTPN6, ELN, AK3, BCL11B, MAP3K13, BRCA2, CBFA2T3, CHST1, SH3GL1, COL3A1, MED1, NTRK3, RPL10, BRAF, FANCD2, EIF3E, ACSL6, TP63, KDM6A, RHOA, NFIB, DRG1, KRAS, DEK, ELF4, CD7, TCF7, BTK, PTK6, HMGN2, ATP1A1, CTNNB1, FOXA1, FGFR3, TAL1, NT5C, ATIC, VTI1A, LIFR, EML4, MLLT3, F12, MAP2K1, CD79B, TMEM127, CUX1, ARC, DCD, QKI, LAT, AKAP9, DCT, TMPRSS2, ARID2, PDC, OTC, PRKCB, LSM1, H3-3B, SP1, EIF4A2, GPHN, MALT1, HIP1, USP6, RALGDS, SUFU, AMER1, FCRL4, ANK1, XPO1, C7, SDC4, FGFR1, TSC1, RSPO3, MYCN, CCND2, DDR2, TBL1X, KLF4, PRCC, CREB3, APC, DROSHA, CSF1R, CDKN1B, FBL, PDE4D, MLF1, AFF4, PIM1, HRAS, C5, RAF1, MYCL, GC, TBL1XR1, CNTRL, ISX, SI, CCR7, ATRX, DNM2, TCF3, MNX1, TSC2, DNAJB1, BMP5, RHO, SMARCB1, LCP1, KIAA1549, PTPRC, SMAD3, FIBP, CHEK2, TPM4, TNN, SDHD, NUMA1, COL1A1, CDH10, EZH2, CCNE1, XPC, XPA, PTPN13, HOXA11, BMPR1A, PLAG1, CIITA, RUNX1, CXCR4, FUBP1, NFKBIE, CSF3R, ARHGAP26, NOTCH1, HOOK3, TFRC, MAML2, ACKR3, TET1, SIRPA, MGA, CYLD, PRDM1, TFE3, IKBKB, CNBP, HR, ECT2L, ZNF429, CDC73, WWTR1, FOXO4, SMAD2, MYOD1, ARID1A, SF3B1, SRSF3, ARNT, STAT3, HMGA2, MYO5A, PRDM16, DCTN1, RECQL4, FCGR2B, ASPSCR1, KIT, PDCD1, TRIM33, F5, HEY1, B2M, FOXL2, EED, PPARG, KLF6, DICER1, PDGFRB, CR1, BTG1, SLC45A3, TCF12, PTCH1, MTOR, MUC16, SALL4, PRKAR1A, H3-3A, CLTC, TBP, CDKN2C, APOBEC3B, AFF3, ECT2, MMUT, SHTN1, MLLT10, RAP1GDS1, BRIP1, PTPRK, BCL11A, IL2, FST, ERC1, PTPRB, PREX2, ELL, IRF4, RARA, SGK1, GAS7, VHL, BCL7A, PBX1, IRS4, MYD88, PRF1, BCL2, CRTC3, ATF1, CEP43, ASXL1, DDX10, AKT3, MAX, DAXX, FANCF, MYC, CCND3, ROS1, DNMT3A, YOD1, EPAS1, JAK3, CTCF, TNK1, KMT2C, SDHA, ERG, PICALM, AFF1, EPHA3, MAF, EXT1, ARID1B, MB, RGS7, MLLT11, AKT2, S100A7, CDK6, FOXO3, LASP1, CUL3, GLI1, PAX3, PIK3CA, RET, TRIM2, ID3, LMNA, TEC, IKZF1, TFEB, HLF, KIF5B, PC, PER1, ZNRF3, SMARCE1, MUC4, LIF, SEPTIN6, KAT6B, KDR, SND1, LMO1, STAG1, ERCC3, ABL2, EPS15, KNSTRN, TOP1, DDIT3, AKT1, NFE2, TRIM3, CANT1, ROBO2, MEN1, PRRX1, EIF1, TCF7L2, FUS, LARP4, ACVR2A, HNRNPA2B1, MAP3K1, SRGAP3, HERPUD1, BRD3, ITGAV, AXIN1, AXIN2, RAD21, CREBBP, ERBB4, MLLT6, KDSR, DDX6, STAG2, ELF3, JAK1, A1CF, MT2A, PDCD1LG2, KNL1, BCL2L12, MET, ACVR1, CDH11, ETV6, SSX1, FEV, TRIM24, WRN, ERCC5, ITK, NONO, COL2A1, MDM4, CDK1, KMT2A, GRIN2A, ID2, FOXP1, TNFRSF17, CDH1, CTNNA2, RSPO2, RNF4, SOX2, CCNB1IP1, SLC34A2, HOXD1, PPP2R1A, NOTCH2, HNF1A, CBL, TP53, ID1, IK, DCAF12, DCAF12L2, STAT5B, UBP1, HOXC11, TCP1, BCL9, CD274, IST1, GPC3, LPP, KTN1, ERCC2, AK2, MSH6, MB21D2, RCC2, NCOR2, ETNK1, LSM14A, BUB1B, COA1, PRKACA, BARD1, FAT1, GOPC, TRAF7, MDM2, NPM1, PPP6C, CREB3L1, ZNF2, GMPS, NCKIPSD, UBR5, C6, CARS1, SEPTIN9, FANCG, NUTM1, EZR, CD79A, CSMD3, NUP214, TK1, MAPK1, HIC2, FGFR4, MLH1, ZNF479, ATP2B3, FAS, RNF2, CARD11, KLK2, ZCCHC8, CTNND1, CDX2, PPFIBP1, WT1, EGFR, PDGFB, RPN1, FLNA, GNAS, CTNND2, KDM5C, P2RY8, TERT, NSD2, NSD1, LMO2, MITF, BIRC6, NUTM2B, FLT4, CDKN1A, PALB2, DGCR8, TAF15, SBDS, RLF, CAMTA1, FANCE, BRCA1, TNFRSF14, EWSR1, HOXA13, BCLAF1, FNBP1, PHOX2B, FGFR2, MECOM, KAT6A, TBX3, POLQ, RAC1, KDM5A, CCDC6, SET, SF1, ABL1, BIRC3, NF2, IL21R, MRTFA, TGFBR2, CEP89, HSP90AB1, CCNC, BCL10, CHST11, WWP2, TPR, EBF1, HLA-A, PIK3CB, BCORL1, PDE4DIP, SMC1A, GRM3, CHCHD7, BCR, HIF1A, CREB3L2, WAS, TRRAP, F2, CA4, FAM131B, REL, PMS2, ETV5, SFRP4, EXT2, RBM10, POU2AF1, COA4, NCOA1, WDCP, SS18, NFATC2, CD28, CCND1, CNTNAP2, SRC, TFPT, TSHR, CHD2, MYH9, VAV1, TCEA1, SP8, PTEN, ZMYM3, CBLC, GNAQ, C2, CER1, CBLB, ESR1, AMT, STAT6, BUB1, ZNF384, HOXD11, FLCN, TRIM27, ZFHX3, SMO, BCL2L1, RBM15, RSF1, TNF, SMAD4, NKX2-1, AR, PDGFRA, GK, SPOP, ATM, YWHAE, MSN, CP, FBXW7, ZBTB16, OMD, CNBD1, PAX7, FHIT, RB1, ARHGAP5, RPL5, RABEP1, SKI, TBXT, CDKN2A, NBEA, SMARCD1, CCR4, PIK3R1, LHFPL6, CALR, CD209
Column: 41525_2021_229_MOESM2_ESM.xlsx-Supplementary_Data_1i-Unnamed_12
Caption: Table **1**  Supplementary Data 1

Genes (376): FAH, BCL6, FANCA, FOXO4, CYP2C8, TH, ANK1, AK2, SF3B1, FLT4, MT2A, ID1, RAN, MED1, PRPF40B, SEPTIN5, SUZ12, MLLT6, TPR, POLQ, LAT, FANCE, HOXD11, POU5F1, CDK12, TBX3, VAV1, ACVR1, UBP1, ERCC4, SDC4, EBF1, STK11, AK1, TFEB, KRAS, KMT2A, APOB, MAX, H3-3B, RMI2, NCOR2, NFATC2, RPL5, BCOR, PSD, PDGFRB, MYCL, EPAS1, ZCCHC8, FGFR2, RHO, NUTM1, FCRL4, ERG, LZTR1, H3C2, ATIC, TSC1, FOXR1, LCP1, CTNNA2, PPFIBP1, KDM5C, ZNF3, ATP1A1, CD28, SFRP4, BCL7A, SGK1, TENT5C, LARP4B, MB, PIM1, MAP2K4, CNOT3, EGFR, PIK3CB, CSF3, CDH11, SLC34A2, APC, MUC16, CARD11, POT1, PTPRB, ARHGEF1, EZR, FBLN2, WWP2, STAG2, HOXA1, NKX2-1, GRIN2A, CUL3, PDCD1LG2, ERCC5, NONO, PRRX1, TCP1, CIC, ETV1, CD27, PDE4D, DROSHA, HMGA2, ATR, CD74, MDM2, P2RY8, CRTC3, PMS1, ACSL6, NUP98, KCNJ5, FAM131B, ERBB2, ERBB4, CDC73, SDHC, TNFRSF14, MTCP1, CSF3R, AXIN1, CCR7, CDC7, DCAF12L2, CUX1, ARNT, IL6, GATA3, NACA, KDM6A, MECOM, YOD1, MLLT1, XPA, CAMTA1, RCC2, ALB, CRTC1, ZNF521, ELF3, HOXA11, RPN1, CNBD1, CYLD, PCBP1, FBL, NFE2L2, CYSLTR2, HNRNPA2B1, MAF, NPM1, RBM15, C5, TAF1, CLP1, FUBP1, NIN, PTK6, RIN2, SEPTIN6, NTRK3, CRLF2, RUNX1, TEC, CCND1, ATP2B3, FEV, PTPN6, HLA-A, PCM1, MNX1, ZBTB16, BCL2, ALK, TOP1, CD209, IL21, SP1, FAM135B, RDM1, MUC4, CDKN2A, RARA, ZMYM3, KLF6, RGPD3, MSI2, SOCS1, KLK2, RGS7, TFRC, TG, TNFRSF17, NR4A3, RPL10, TRIM2, SS18L1, MN1, ZNF384, ERCC2, TERT, CREB3L1, RAD21, MPL, AFDN, OLIG2, ZNRF3, BCR, IRF4, F2, AFF3, HSP90AA1, SRC, TRIM27, FOXO3, LIFR, POU2AF1, PAFAH1B2, TNF, IL6ST, COL1A1, BARD1, SPEN, ZNF2, BCL3, ZNF479, HSP90AB1, APOBEC3B, C2, DNMT3A, ZNF429, STIL, NCOA4, PBRM1, TAF15, MUC1, NDRG1, ETNK1, SPECC1, B2M, FAT4, ARC, FLCN, TAL1, KDM5A, CR1, CCND2, HRAS, CLTC, ZBTB1, RHOH, DDX6, BUB1, HOXA13, MAP2, ELL, POLD1, PHOX2B, IDH1, DRG1, NOTCH1, SFPQ, EXT1, EN1, CALR, MLF1, IKZF1, SDHB, LRP1, ELK4, GMPS, ZNF331, TBL1X, MYB, DDX1, ISX, RET, USP8, RALGDS, CANT1, NCKIPSD, MAPK1, FAM47C, SSX1, DCD, FKBP9, HIP1, PRPF4, CHD4, LSM14A, GNA11, F7, MUTYH, GATA1, CA4, CARS1, PPP2R1A, WNK2, CLIP1, NTRK1, CEBPA, PPP6C, WT1, MYH1, DDR2, TAL2, DCC, CER1, KAT6B, FANCD2, TP63, DUX4, GNAS, CEP43, CIITA, THRAP3, SRGAP3, SP8, SYK, PAX8, GAS7, SND1, CASP8, CDKN1A, SUFU, ABI1, DAXX, USP6, CBFA2T3, NUTM2A, AKAP9, TPM4, PPARG, DNM2, PMS2, DDX5, DDB2, KMT2D, PLCG1, MYH11, TRAF7, OXR1, CDK4, IK, PAX7, CHD2, NOTCH2, TCL1A, EIF4A2, NCOR1, PTPRC, PRCC, C3, EIF3E, KTN1, BRD3, S100A7, CD79B, TPM3, RP1, FH, HOXD13, FAT3, CSF1, SMARCA4, ROS1, BCL11A, RLF, WWTR1, RNF213, LARP4, MITF, PRDM16
Column: 41525_2021_229_MOESM2_ESM.xlsx-Supplementary_Data_1i-Unnamed_15
Caption: Table **1**  Supplementary Data 1

Paper: PMC8361094 (part 9 of 21)
